Paper: PMC11430288
Source: Rummagene, which extracts columns of genes from supplementary tables. Genes are given as human symbols even where the study used another organism, and not in the table's order.

Column: cells-13-01541.nxml-Table_1-GeneSymbol
Genes (7): FTH1 GPX4 HMOX1 NCOA4 PPIB SLC7A11 TFRC
